Paper: PMC7395691
Source: Rummagene, which extracts columns of genes from supplementary tables. Genes are given as human symbols even where the study used another organism, and not in the table's order.

Column: ott-13-7423.nxml--Symbol; ott-13-7423.nxml--Gene; ott-13-7423.nxml--Gene_1; ott-13-7423.nxml--Gene_2; ott-13-7423.nxml--geNorm; and 4 more
Caption: eight HKGs was also analyzed by geNorm and NormFinder. The results still indicated that 1**8**  Stabilities of HKGs Ranked by Determine Score in OVCAR3 Cells18S RNASDHARPL13ATUBBTBPPPIAGAPDHβ-actin
Genes (6): GAPDH, PPIA, RPL13A, SDHA, TBP, TUBB

Column: ott-13-7423.nxml--Unnamed_0
Caption: eight HKGs was also analyzed by geNorm and NormFinder. The results still indicated that 1**8**  Stabilities of HKGs Ranked by Determine Score in OVCAR3 Cells18S RNASDHARPL13ATUBBTBPPPIAGAPDHβ-actin
Genes (5): PPIA, RPL13A, SDHA, TBP, TUBB

Column: ott-13-7423.nxml--Unnamed_4
Caption: eight HKGs was also analyzed by geNorm and NormFinder. The results still indicated that 1**8**  Stabilities of HKGs Ranked by Determine Score in OVCAR3 Cells18S RNASDHARPL13ATUBBTBPPPIAGAPDHβ-actin
Genes (7): FUT1, GAPDH, PPIA, RPL13A, SDHA, TBP, TUBB
